Paper: PMC11316026
Gene lists read by software from the paper's tables and supplementary files (Rummagene). Names were converted to human gene symbols, whatever the organism studied; row order is not kept.

Column: 44319_2024_187_MOESM1_ESM.pdf-0-alpha-tubulin
Genes (26): AURKA ARID2 CCDC13 CETN3 CEP192 NEDD1 CAMSAP1 KATNAL1 CAMSAP3 KIF5B KATNB1 MLH1 CEP164 PCNT KATNA1 HAUS8 KIF2A AURKB SYCP1 CLASP1 TUBGCP4 CDK5RAP2 TUBD1 CAMSAP2 PLK1 SYCP3

Column: 44319_2024_187_MOESM1_ESM.pdf-1-SYCP3
Genes (5): TACC3 IFT54 TPX2 USP24 SYCP3
